Source: Rummagene, which extracts columns of genes from supplementary tables. Genes are given as human symbols even where the study used another organism, and not in the table's order.

Genes (18): NSL1, ADCY1, ADCY5, ENY2, SDHAF3, FBXO8, ADCY3, ADCY6, ADCY4, AWAT2, ADCY8, CBX8, OSTC, HMCES, ADCY7, ADCY2, DGAT2L6, ADCY9
Column: TSWJ2015-958192.pdf-2-Unnamed_1

Paper: PMC4312644
